Gene lists read by software from the paper's tables and supplementary files (Rummagene). Names were converted to human gene symbols, whatever the organism studied; row order is not kept.

Genes (27): IGF2BP2, RBMX, ZCCHC4, WTAP, YTHDF3, YTHDC2, RBM33, METTL14, METTL16, ALKBH5, HNRNPA2B1, METTL3, METTL5, METTL4, YTHDC1, PRRC2A, YTHDF2, HNRNPC, ALKBH3, RBM15, RBM15B, ZC3H13, FMR1, IGF2BP3, FTO, YTHDF1, IGF2BP1
Column: v1.xml-Table_1-m6A_Regulator

Genes (13): USP5, EIF3H, PSMD14, USP47, USP7, USP29, OTUB1, USP18, USP10, USP13, USP25, USP14, USP9X
Column: v1.xml-Table_2-DUB

Genes (12): METTL13, YTHDF1, VIRMA, WTAP, RBM15B, IGF2BP1, YTHDF2, IGF2BP2, ALKBH5, FTO, METTL3, IGF2BP3
Column: v1.xml-Table_2-m6A_regulator

Genes (11): YTHDF2, IGF2BP2, ALKBH5, FTO, METTL3, IGF2BP3, YTHDC2, YTHDF1, WTAP, RBM15, METTL14
Column: v1.xml-Table_3-m6A_regulator

Genes (24): CYLD, USP15, USP11, USP4, USP6, USP48, USP44, USP14, USP7, OTUB1, USP33, EIF3H, USP49, USP21, USP38, USP34, USP19, USP13, USP8, USP22, USP36, USP1, OTUB2, USP10
Column: v1.xml-Table_3-DUB_regulated

Paper: PMC13673853
